Paper: PMC8262372
Source: Rummagene, which extracts columns of genes from supplementary tables. Genes are given as human symbols even where the study used another organism, and not in the table's order.

Column: jciinsight-6-145346-s014.xlsx-DOWN_genes-Table_1b_Refseq_genes_downregulated_in_IIH_SC_adipose_tissue_at_p_0_05
Caption: Supplemental Data Set 1
Genes (625): CD200 TMEM256 ZBTB12 PBXIP1 GOLGA3 PIM1 VEGFC RPL3 ERGIC1 RPL35 ANAPC11 KIFAP3 RPL26 FRA10AC1 CFAP20 IDNK RPL4 RPS25 ZC3HAV1 PIGF HOMER1 IRX6 RPS16 UNC5B C8orf89 PM20D1 SDF2 ERICH5 BOP1 UBE2M ZNF239 MRPL27 BCAT2 RPL9 DCTPP1 PDAP1 DPH3 COPS9 PPP1R36 S100P MAGOHB SLC25A43 EEF1AKMT1 LYRM4 ADRB1 C19orf53 ZSCAN21 MRPL52 RPS4X TNFRSF13B KCNS3 ABHD17C TUBA1A GNAS DRC12 FLII GDI1 FOXF2 HSPA6 DNLZ UTP6 RHOG SERPINH1 TNFSF14 HNRNPA1 MSL2 TCIM FBLN7 NOCT KLC2 HSP90AB1 RPS26 CD151 CERKL DNAJC14 SLC1A5 VIM SRPX ETHE1 PTMS NFKB1 ATP5F1E RPL27A FST HNRNPU PEA15 CAVIN1 PSMC3IP SERTAD1 PSMB6 LGALS1 DYNC2I2 PTMA TOP1MT SMYD5 MRPL18 TTLL12 RPL32 PSMB7 LMNA DDX31 BMPER TOMM7 COMMD6 HINT1 PRPF19 TRAF2 KDELR1 RPL22 H2BC5 BRI3 RBM18 SRM FXR2 UBA52 TMBIM1 NOPCHAP1 IGLL5 NDUFAF2 MRPL54 YBX3 TSEN34 FOXP1 RANGRF PTGES3 MICOS10 CCT3 GPN3 ILK RPL24 CYP2C8 FABP4 PNMA1 NELFE NUP62 CYSTM1 CLIP2 STT3A AGPAT1 PDGFA CHAC2 CNTNAP4 C1QTNF7 PRDX4 MANF RPS19 TMEM232 PDCD2L PCBP1 POMGNT1 EMD CYP27B1 AEBP1 TALDO1 COLEC11 EMG1 EEF1B2 TMEM258 ALDH1A3 PSPH ASCC3 TNIP2 ZNF75A YBX1 AKAIN1 YWHAH POLD2 PCOLCE2 WBP2 ZNF436 LIG4 PLAAT1 SMIM9 RPL7A TNNT3 VASP C7 SUGT1 FCGR2A SRF RPS3A TSLP C2CD2 TXNL4A SPRYD7 ABCA8 S100A6 SNCG LMNB1 PEPD PMVK LEPR TMEM216 TPBGL ZNF329 ZNF614 CHPT1 GLRX FKBP4 SRSF7 SLC13A5 EEF1A1 SLC27A4 MAP3K10 RPL19 LTBP2 FMO2 JOSD1 RPL37A RPL36AL RPL36 S100A10 FZD8 GAR1 POLR2F ZNF285 RPL14 NMI SSR4 AASDH RPS15A FTSJ1 SF3B4 DCPS SEC23B AUP1 TGFB1I1 ARC IER2 SVBP EIF3D RCN1 EDF1 SMAGP PPIL6 ZFHX2 SEMA4F RPL29 GARIN4 PPID RPS28 LITAF AKAP1 PIGU EFEMP2 RPS3 RPL38 TCEANC LMOD1 RPL27 IER3IP1 NKG7 RPL10A ANK2 LCN10 FGFBP2 PPP2CB METTL9 TXN SIM2 FLOT1 HSPA1A COX20 PA2G4 RPL28 PARK7 SRI FBL FAM50A ESM1 TIMM22 TRAF6 PDLIM3 SFRP1 S100A3 EIF3I TAF7 HSPA5 AHSA1 RPL37 PLEKHG2 GSTP1 PAPPA CERS2 MYOM2 CCNI2 HTRA2 GABARAPL1 NOP2 IL2RB RHOC FAM171A1 RPS29 EFEMP1 RFK RRP7A TAF12 ABHD14A FAM161B RPS27A ST6GALNAC6 CHORDC1 NUTF2 SMPDL3B FKRP PRKCSH FHL2 B3GLCT SYDE2 SDSL CFAP68 ADAMTS15 OST4 STYXL1 KCTD1 POLR2J WTIP SUMF1 SFXN4 SACS PSME1 FAU PRR5L FFAR3 EIF1 RPL7 GREM1 KCNA4 STARD3NL LRATD1 TUBA1B MEAF6 DUSP8 CAPNS1 TNFRSF10D MAPRE3 TOR3A DNAJB1 TCF15 CCL8 LENG1 LMAN2 SUMO2 TNFRSF11B TMEM116 RRAS MACIR PDIA6 CTDNEP1 FMO3 PKNOX1 RPL34 UXT SELENOT CHMP4B TMEM39B VCAM1 COX17 MFGE8 ANG MB21D2 BANF1 CBR3 DPH5 MEST SNU13 MYDGF KSR2 SLFNL1 S100A13 PCSK1 OTUD1 ENSA PDCL3 CNOT12 PGRMC1 RPSA MAP7D3 KLF11 BCL7C RBM10 RBM14 RPS6 TSPAN31 CASKIN2 STIP1 PSME2 PROKR1 CTF1 MYPOP RPS21 ANKH PCID2 SMIM19 RASSF1 RPL31 SSR2 C3orf38 MTURN HNRNPL RPL36A PTOV1 B3GAT1 ERBB2 COTL1 EFS TST CDR2 NHP2 IGFBP4 SNX10 HMHB1 EEF1D TCOF1 HSPD1 KRT8 MTERF3 CX3CL1 FBXL7 PLA2G2A PTGIR RPL35A DDAH2 KRT1 CLIC1 KRT10 ULBP1 PAPSS2 ALDH3A1 RANGAP1 C12orf57 CCL19 PFDN5 SINHCAF C11orf65 CCNL1 SERPINE2 RPLP1 DYNC1I1 PLIN2 HABP4 MAFF KRTCAP2 UBQLN4 MB LAGE3 UBE2D2 CTLA4 THBS1 DAD1 SPR DUSP6 NDN AVEN NUS1 RPL10 ISM1 DOK5 IWS1 RPS27 NDUFAF8 IQCB1 RUBCNL RRAS2 ECSIT RPL12 SFPQ RPL15 ZNF557 SIX2 TPM4 FUT1 TP53 PLP2 INHBB HCAR3 NENF SLCO5A1 CENPV STON1-GTF2A1L CHCHD5 CRY1 TUBB6 UBL5 GPX3 TES CKAP4 CCT7 RPL22L1 CAMTA1 INAFM1 DPP6 TRIB1 P4HA3 RPL39 ID2 IFNGR2 KLRB1 PCMT1 MTHFD1L RIC8A MCUR1 FAM149B1 MZB1 TAGLN TTC27 THAP2 ANKRD36B BRK1 NACA CDK2AP1 SNAP47 RPS13 FYN RNF130 RPL18A B4GALT3 FN3KRP ZFP36L1 CSF1 KLHL13 RPL23A TPT1 RPS10 ELAC1 RPLP0 HYOU1 GTPBP2 CCZ1 ARPC1A SHISAL1 PPIL1 MRPL24 RACK1 CHMP4A RPS11 GRB14 MUC16 GNAT1 RAD23A TPBG RPS7 RPL18 EBLN2 GAREM1 PPP1R17 EIF3G TLCD3A TCL1A PKDCC MATN2 PLAC8 RPS8 CNKSR1 DLC1 ACTG1 YWHAQ RPL11 HSPA1B ZNF74 HOXD9 PTPN2 MANBAL IMPDH2 RPL5 RFNG LAMP1 CCT4 HOXD8 KIF7 CNIH1 PPA1 MRPL17 CHTOP NES RPL30 SLC4A2 HSPH1 HAMP MYL12B SEC61B RPS9 NUDT3 AKR1B15 RPS12 CD59 RPS5 SELENOK IMPA2 NFYA DNAJB2 CTDSP1 DSE FTH1 ZNF274 LGI1 RPL6 COMMD1 HSPA1L CFDP1 EEF1G LMO3 CMSS1 TMSB10 CIB2 METAP1 ATAD3C LAMC2 GRAMD2B RBM6 CRIP1 HSP90B1 LAMA4 BORCS8 RNASE4 PEG3 NOLC1 DPT MAF1 PRMT1 TOMM5 JCHAIN TMED9 LDLR SRRM3

Column: jciinsight-6-145346-s014.xlsx-UP_genes-Table_1c_Refseq_genes_upregulated_in_IIH_SC_adipose_tissue_at_p_0_05
Caption: Supplemental Data Set 1
Genes (555): TPCN2 ZNF461 ZNF3 SLC25A12 PRORP AP4E1 ZNF273 DBI GBP4 H1-0 IQSEC3 NDRG4 USP30 PHEX CTTNBP2 TNK2 MAML1 PKNOX2 ABCB9 FGD6 FADS2 ACADSB RASSF4 BET1L PNISR SUGP2 HILPDA AKAP7 ZBTB5 B4GALNT1 FZD6 ZNF552 ARRDC2 CLCN1 NHLRC3 TDRD9 PARP12 PATL2 MMP7 BCLAF3 KRT79 ACAT2 CIART ZFP41 ENTPD3 SHOX2 N4BP2L1 CACNA1H SPX SLC36A2 ZNF391 MRTFB OGT KIF4A WDR33 MAB21L1 KCTD7 ARHGEF16 PNN ACACA ZNF12 ATP6V1A WDR11 ZBTB40 PLCD4 HSPBAP1 LANCL2 ETNK2 PCYT1A RERGL DIP2C STX3 TRIM52 CFAP251 KIF27 KCNJ1 ZNF440 NCOA3 AFAP1L2 CNTN6 RELCH CCNL2 FGFR3 GNMT PHYHIPL ZNF33A ZNF572 EME1 HTT AGBL3 PLEKHG3 CD302 PYGM MFSD6 INTS6L ZNF500 CETP C5orf63 IFT70A APOE LMLN CLPX OAS2 DHDDS EPM2AIP1 SCARB1 ZNF837 NOS1AP RIGI ENTPD5 FAT3 HERC6 ZHX3 MTMR10 ZNF417 MNMIP1 CPSF6 ZDHHC11 CIAO1 C18orf32 ZNF23 DHTKD1 ZNF791 TMEM120B NEU3 LTB4R CELF4 KIF20B DNAAF8 ANO5 PDCD4 TSC1 PLPPR4 SORBS2 MTF2 RASAL2 SFRP2 CMTR1 GPR12 CC2D2B FAM229A ACOX1 CYP4X1 PLEKHG5 IFIT5 EFHB ENOSF1 DDX46 EPB41L4A MYRIP ZNF776 SAMM50 QPRT ABO AGL COBL EPG5 ELP3 ADRB3 ANKRD29 JRK ANKRD6 BAIAP2 TPSD1 FGF13 GIT2 TNFRSF25 PLA2G4A ADRA2B GALNT15 SZT2 TTC39B KIF26A SCEL HEATR5B CFAP221 USP6 BIRC7 FADS1 TP53INP1 DOCK3 UNC93B1 FMO5 ZNF888 NSD1 NLGN1 STK31 ZNF43 PLAG1 MAU2 MC1R KDM3B IDH2 OLFM2 CDH19 NTRK3 SSUH2 FCN2 ZNF629 TMEM132A DHCR24 PIGL PTCH2 PALM2AKAP2 MALT1 NDUFA10 MYSM1 GATAD1 ZNF709 ZNF169 HNRNPU ANAPC2 SS18L1 NRXN1 RAD51D CLEC1A RANBP3L VPS39 TMEM132B TNFRSF21 TSGA10 KCNC3 TRAPPC6B NFASC ATG14 PHF7 ZNF738 NEMP1 RBM33 ABCA2 TBCEL ERBB3 DBNDD1 GPATCH11 GOLGA6L4 PDCD6IP SLC22A12 ZNF736 VWCE RAB5IF POLR2J3 B3GALT2 BTAF1 BCAS3 B4GALT6 IKBKB TFDP2 SCD CA3 FAM221A ADGRL1 AFF2 SLC6A7 BTN3A3 NPEPL1 FMOD NIPAL2 IFI44 MCTS1 ZNF540 FLYWCH1 CLDN11 PSD ARHGEF9 TMEM17 PBK PTCH1 GDA ZNF75D NBPF3 BDH1 USP19 STX1B TCP11L2 VSIG2 ATP8A2 ANKAR SPEF2 CREBZF FAM219B TBL1X ZNF224 CDKL1 LTF PBX1 PABPN1 CACNA1A HACD2 HOXA11 FBRSL1 SLC24A3 PCLO KIF18B PIPOX PDXK SPTLC3 ZNF385A LNX2 C5AR2 DPYS RP1L1 POLA2 COL9A3 DMPK IFI44L HBP1 ARID4A MYO1H TMEM69 GAPVD1 PDPR RSAD2 PRUNE2 DIPK1B HMGCLL1 LRRN3 MUC3A DLEC1 SREBF1 MFSD8 ZNF445 CARF DCAF8 RBM44 STK35 MME MTNAP1 ZBTB6 FER1L6 CLDN4 TENT5B CPNE4 DTX1 PDE4C FYRD1 TREX2 GPATCH8 LOC391322 UNKL LUC7L3 FASN ARMCX4 STBD1 ENPP5 LNX1 MYO18A ZNF605 COL7A1 VIPR1 POU2F1 SLC35F1 ZNF346 GYS1 IFT81 LDB1 SPPL2B GPAM TTC14 COL10A1 LAIR1 A2M SNTB1 DYNC2H1 TDRD1 OVGP1 C20orf96 KLHDC4 AKR7L LRCOL1 MEGF9 SCRN3 FSIP2 LAMB4 MAPK8IP3 LDB3 CASZ1 XPNPEP3 HIF3A LENG8 TM6SF1 GRIA3 FBXO38 ZNF234 TBC1D3C C2orf15 ALDOC CASP12 ZNF528 ALS2CL POLG2 UVSSA DEPDC5 GTSE1 BTC TEDC1 MTIF2 TENM2 ZNF625 MXD3 ZNF785 MYLK4 D2HGDH EPSTI1 DNHD1 FLYWCH2 KLHL27 AMY2B SENP5 WSB1 RIC1 EPB42 LRRTM4 LIMD1 PARP14 P2RX1 SHMT1 DCUN1D2 ACAD11 ANOS1 CDS2 SLC5A4 KLHL3 CIRSR PAPSS1 PLAT CCDC9B TRIM56 DSC2 GALNT18 TMEM38A HSPA12A GOLGA8O TECPR1 CCZ1B UQCC1 VPS41 BCAN ERMARD PMS2 PON3 SLC9B1 HROB CLDN1 IFIT2 ZNF514 AGAP2 DIRAS3 P2RY14 NUP43 CECR2 BRIP1 ST18 MMP17 CHI3L1 TREML1 FAM117B KLHL41 TBX2 LOXL2 ALX3 NHERF4 NAALAD2 MAVS NDST1 DDX17 TAOK2 EPHB2 STX6 SPATA6 COX15 KRT14 GPN2 TRIM66 GPT2 TBC1D8 AXIN2 CCNE1 ZNF621 PIGQ KHDC4 ARHGDIG ZKSCAN2 RPS6KA2 ANKRD13A FRY AGFG2 MMP13 SATB2 NRIP2 TSHR RNPC3 LRRTM2 SLC23A2 BBOX1 LUC7L2 NABP1 ME1 NXPH4 THSD4 POLR2M SPINK5 TMEM74B POLR2B PHKA1 PER3 MAPK10 ADAMTS6 CIPC CDR2L CKAP2 NUDT16 TTN SLC38A11 ZNF175 ZSCAN16 NEBL ZNF136 DYNLT5 SHPK SKP2 MAP7 POT1 KCP ZDHHC24 AMPH HBG2 MAP2 GLDN MRE11 AGAP4 SLC16A12 C6orf141 NRDE2 LCNL1 SHLD2 RAB43 DCAF16 AACS DIDO1 ZKSCAN8 TNFAIP6 DNAJC18 ZNF345 SIN3B SEC31B SERINC5 DMAC2L MRPS25 TGM1 HRC PDK1 DHFR2 SCN7A GARIN1A WNT16
